Paper: PMC5833927
Gene lists read by software from the paper's tables and supplementary files (Rummagene). Names were converted to human gene symbols, whatever the organism studied; row order is not kept.

Column: v1.xml-TABLE_1-Gene_Locus
Genes (5): MMP3 CSF2 CSF3 DNMT1 GAPDH
